Paper: PMC11367488
Gene lists read by software from the paper's tables and supplementary files (Rummagene). Names were converted to human gene symbols, whatever the organism studied; row order is not kept.

Column: main.nxml-Table_1-Antibody_Marker
Genes (10): CD24 NCAM1 ITGB1 CXCR4 AQP4 SLC1A3 TFRC FUT4 CD44 PROM1

Column: main.nxml-Table_1-Protein_Gene
Genes (11): PROM1 AQP4 NCAM1 CD24 CD44 FUT4 HEPACAM TFRC CXCR4 PDGFRA ITGB1

Column: mmc1.pdf-2-Marker
Genes (6): FUT4 CD24 SLC1A3 AQP4 ITGB1 NCAM1

Column: mmc1.pdf-7-Marker_gene
Genes (21): PTPRO RBP1 NEUROD1 OLFM2 ADCYAP1 COXFA4 TAFA4 TPBG SLC1A2 RASGRP1 SCG2 CD9 PTGDS SYT1 HES1 SPARC TTR CALB1 RAB3B STMN2 DLK1

Column: mmc1.pdf-10-Antibody_M
Genes (9): TH ITGB1 CD24 FUT4 NCAM1 ITGA6 CXCR4 PROM1 CD44

Column: mmc1.pdf-10-Protein
Genes (9): ITGB1 CD24 CD44 PROM1 TH PDGFRA CXCR4 NCAM1 FUT4
